Paper: PMC12357823
Source: Rummagene, which extracts columns of genes from supplementary tables. Genes are given as human symbols even where the study used another organism, and not in the table's order.

Column: 12672_2025_Article_3423.nxml-Table_1-id
Genes (14): MCM10 ANKRD45 ATP2B4 MBNL2 RHOB ACOX2 CDC42EP3 COL17A1 RAB9B IL31RA TMEM158 ITGA2 AHNAK2 PRDM8

Column: 12672_2025_Article_3423.nxml-Table_2-id
Genes (13): ACOX2 TMEM45B DDIT4 MBNL2 MCM10 IL31RA RAB9B COL17A1 ANKRD45 TP53INP1 BEX1 ATP2B4 NOG
